Source: Rummagene, which extracts columns of genes from supplementary tables. Genes are given as human symbols even where the study used another organism, and not in the table's order.

Genes (590): TIMM13, CFD, PLOD1, C1orf122, CCBE1, RPS27L, RPL11, CLEC11A, FXYD5, NUCKS1, FGFR4, RPS12, CYBRD1, PLAU, CHRDL1, IFI6, TMED3, ABI3BP, COL1A1, FOS, IGFBP2, G0S2, LAMTOR5, BMP5, AP2S1, DKK3, PDPN, AOC3, RPL31, RAN, ALDH1A1, RBMX, BAX, GYPC, HMGN2, ARPC3, PERP, RAMP3, SSR3, NDUFS5, INTS6, NFIB, CAST, EIF4A2, DCN, RBMS3, PPP1R15A, EPB41L2, MMP11, S100A4, RHOBTB3, SRSF7, MOXD1, RAMP1, ID2, PGK1, IER2, BST2, RCN3, COX6A1, COX5B, IFITM1, ZFP36L1, CD302, CKB, LOXL2, LITAF, SPHK1, MFGE8, CIB1, PPP1R14A, FRMD4B, ZMAT3, NUPR1, RND3, FABP5, RPL30, TPT1, SERF2, ATP1B3, GMDS, ALDH2, EIF4B, NFKBIZ, GSTO1, RAMP2, PSMB3, LTBP1, TMEM98, NAP1L1, PBX1, LSAMP, CELF2, ANAPC11, MYL9, PSMB5, OAZ1, PLAC9, TNFRSF12A, OSTC, RSL24D1, PLXDC2, TXNDC17, PDLIM7, PDLIM4, CLTB, DST, FAP, CFH, RPS19, GNG11, VKORC1, NDUFA12, ABCA8, MRPL51, BSG, COL11A1, RPL35A, ST3GAL4, POLR2L, LIMCH1, SULF1, P4HB, SCN7A, CXCL8, UQCR11, BTG1, LBH, NFIA, KCTD12, DUSP23, ATP6V0B, VMP1, TPM2, BIRC3, ZEB2, RNASE1, PLIN3, TRAPPC1, DPYSL2, F10, GAPDH, KRT17, ADAMTS8, GPC3, ITM2A, PROCR, C1S, SEC62, SPP1, RERG, NME1, LGALS3, GAS6, PLPP3, MGP, FKBP11, C1QTNF7, OMG, CD59, SERPINH1, RGS1, CTSB, S100A9, GPX1, TMEM176A, ACP5, EEF1A1, MYH10, SRM, SPTBN1, NR2F1, SCGB1A1, ITGA5, KANK2, NDRG2, COL5A2, HSPE1, EIF3L, TSPO, ADIRF, ADAM12, MRPL36, COL3A1, GSN, FAU, MT1X, ARPC2, COL4A1, PDK4, TXN, CD82, WDR1, CTSK, VAMP2, ETV1, NICOL1, AGR2, TFPI, CPXM1, PGAM1, KLF4, NNMT, TNFAIP6, PXDN, GMFG, SDC2, COL18A1, KRT19, HSD17B11, FSTL1, AQP1, MAP1B, DERL3, RPL26, FGF7, EIF2S2, FTH1, SULF2, SLC16A3, RPL23A, PSMD8, COX5A, FOSB, SPINT2, MACF1, SERPING1, TBX2, SH3BGRL3, ZFP36L2, CCL21, COX7A2, PAPPA, ATP6V0E1, ENO1, PRELID1, TGM2, ABCA6, CRABP2, ARL6IP5, GPX3, RABAC1, PDLIM1, CD74, PTGER4, SGK1, ADAMTSL2, HIF1A, FMO2, TRIAP1, RPL5, SUSD2, CXCR4, CERCAM, SAA1, RPL22, MAL, CHN1, RPS27A, HSPA8, KLF6, HTRA1, SOD3, IGFL2, PON2, LGALS1, C12orf75, PLOD2, F3, KRT7, CYGB, DAAM1, CCL19, VCAN, TMEM208, MT-ND3, GJA1, MYL6, CAMK2N1, MYADM, RPS13, DNAJC15, RUNX1T1, IFI27, ZFP36, MT-CO2, CTSF, YIF1A, TPM4, ESAM, GADD45B, LUM, BASP1, ARPC1B, ITGA8, PPP1R14B, GLRX, COL4A2, THY1, CD52, ECSCR, ISLR, CALD1, WFDC2, HLA-DRA, CLEC14A, SDC1, STRA6, PLEKHH2, CD151, AP2M1, TFPI2, RPL36, PLAUR, TXNIP, ANGPT1, TUBA1C, IGFBP7, CCNL1, RPS27, SOCS3, FKBP1A, CEBPD, SHISA3, MIF, FHL2, SPARCL1, TINAGL1, COL14A1, MAFB, MRPL17, RNF7, KRT18, RPL21, TNFSF13B, SPARC, LGALS3BP, RAB31, IFITM2, MYDGF, RPL9, RNASEH2C, ACTN4, INHBA, HINT1, KRT10, FXYD1, IFT20, TPI1, ACTB, RPS8, CYP1B1, APLP2, MYL12A, SEC61G, PHLDA1, EGR1, MAP3K7CL, GUK1, OST4, NRP1, CNPY2, CLDN11, GSTM5, RAB11A, REXO2, BBLN, PABPC1, FEZ1, FBLN1, CES1, LTBP2, HSPB8, MMP14, SERPINE1, IGFBP6, MRPL41, GOLIM4, ZNF106, GGT5, PKM, CXCL1, SSR4, RPL37, RGN, ALDOA, FHL1, BMP1, ISG15, MARCKSL1, IFI44L, SFRP2, MANF, DYNLT1, RPL34, PIK3R1, RPS10, RRAD, ANKH, CIRBP, ANXA2, HSPB1, MEOX2, ANGPT2, PSMA7, VAMP5, EPHX1, MXRA5, MT-CO1, RPL22L1, SLC2A3, MAOB, S100A13, JUNB, POSTN, CKAP4, MAMDC2, HIGD1B, APRT, THBS2, PSMB9, LY6E, RPS21, TIMP1, RGCC, LMO4, S100A11, COL5A1, RPL17, CXCL6, FBLN5, RPLP2, TCF21, EIF4EBP1, INMT, KDELR2, GPX8, CALU, HSD11B1, RPS15A, TGFBI, RPL38, PIEZO2, ECRG4, FXYD6, DIO2, MYLIP, SPRY1, TNFSF10, SLIT2, MMP2, LMCD1, ARPC1A, MAP4K4, VIM, NAA10, PNISR, KRT8, TMSB10, NFIX, PMP22, TPSB2, LAMTOR2, C3, HNRNPA1, TOMM7, CTHRC1, EIF3E, ATOX1, TAGLN2, RAC1, TNXB, PNRC1, CSRP1, EPS8, GEM, SCGB3A2, S100A16, CCNI, LTBP4, ITIH5, MYH9, HSP90B1, DPT, RCN1, IRF1, BTG2, ARF4, FN1, IKBIP, NFIC, FAM20A, PRDX4, SEC61B, AHNAK, SGCA, NOP10, SKAP2, RPL41, DNAJB1, GADD45A, C7, TMED9, COL12A1, TMT1A, ADH1B, A2M, GDF10, PRDX5, TACC1, NDUFS6, SFTPC, PRSS23, RPS20, NPM1, NR3C1, CD248, SMOC2, CTSS, RGS5, SELENOP, ZYX, PFN1, GADD45G, ANGPTL4, CYBA, MMP23B, LDHA, MFAP4, NAA38, ITM2C, TMEM119, GDF15, WIPI1, PPIB, IFITM3, RPS4Y1, SCAND1, COTL1, GNG5, SAMD11, CST1, GOLM1, FKBP10, GPM6B, UQCRQ, NPNT, CFL1, PTCH1, PRNP, COXFA4L3, RPS26, RHOC, FBXO32, NDUFS8, CISD1, PTGDS, ELN, GJB2, ROBO2, TAGLN, PRELP, LEFTY2, SNRPG, TSPAN8, IGFBP3, JCHAIN, CD63, SLC40A1, FUS, CNBP, SRPX2, NBL1, CALR, CCDC102B, JUN, HOPX, TMEM176B, COL1A2, BCAM, PHPT1, AURKAIP1, ZIC1, KDELR3, EPAS1, TM4SF1, EGFL7, ARHGAP29, POMP, IGFBP4
Column: cir-22-0283_supplementary_tables_suppst1-st16.xlsx-Supplementary_Table_3-Gene
Caption: Supplementary Tables S1-S16  Click here for additional data file

Genes (154): ARL4A, LDHA, CD52, CYP27A1, JCHAIN, RNASET2, AREG, CCL2, EEF1A1, LIPA, CXCL10, HS3ST2, PLIN2, HCST, CXCR4, RNASE2, PGK1, SLC16A3, FABP4, TPI1, LTA4H, ADM, RPS27, ABL2, SPP1, SLC40A1, AKR1B1, COXFA4L3, CCL8, VSIG4, IFIT3, IFITM3, NFKBIA, EPSTI1, CTSD, A2M, PKM, FCGR3A, SLC11A1, LGALS3, MT1X, TYMP, ALOX5AP, ISG15, IFI44L, CCL4, IL1RN, MT2A, CLEC10A, TPSB2, CXCL2, SFTPA1, SFTPC, ANPEP, RAB13, RETN, CCL7, MT1F, PDLIM1, TNFSF13B, CST3, HSP90AA1, BIRC3, TMIGD3, LAPTM5, SELENOP, RSAD2, CCL20, VAMP5, ENG, CXCL9, BEX3, RPS4Y1, FN1, PGAM1, IL4I1, MMP9, DNAJB1, GRN, FCGR2A, MIF, PSAP, HSPH1, CXCL3, SH3BGRL3, CRIP1, CD74, TNFAIP3, VCAN, CFD, CD14, PLAUR, ATF5, ARLN, FOLR2, HP, JAML, MRC1, KLF6, IFIT1, NAP1L1, CXCL1, ALDH1A1, S100A10, PSME2, HLA-DRA, SFTPA2, MGLL, FUCA1, TGFBI, G0S2, ALDOA, TIMP1, UPP1, IFIT2, CLEC5A, LPL, CES1, IFI27, RARRES1, PLA2G7, SCGB3A1, LY6E, SEC61G, MX1, APOBEC3A, LYZ, BNIP3, TNFSF10, LGALS2, CD1C, HSPB1, MT1G, HLA-DRB5, GAPDH, ALDH2, FCGR2B, GPNMB, IFI6, ARL4C, HSPE1, CTSL, CD59, RPS26, BCL2A1, ENO1, CALR, PLAC8, HSPA6, ACP5, ASAH1, RNASE1, MT1E, SLC2A3
Column: cir-22-0283_supplementary_tables_suppst1-st16.xlsx-Supplementary_Table_4-ID
Caption: Supplementary Tables S1-S16  Click here for additional data file

Genes (162): RPS27, TPI1, PLA2G7, HLA-DQA1, CCL4, CTSD, CES1, RETN, SH3BGRL3, RPS4Y1, CCL2, CCL3, FOLR2, SLC40A1, SEC61G, PDLIM1, SFTPA1, ALDH1A1, LPL, MGLL, CTSL, FCGR2A, FCGR3A, JCHAIN, G0S2, PGAM1, LYZ, PGK1, GRN, CD52, LTA4H, HS3ST2, HLA-DRB1, FUCA1, LIPA, MT-ND5, BNIP3, ACP5, CXCL2, IFIT2, CXCR4, CCL7, HSPB1, CD1C, PSAP, AREG, RARRES1, ALDOA, PSME2, SCGB3A1, FCGR2B, RNASET2, HCST, CXCL9, FABP4, CFD, IFIT1, IL4I1, RAB13, ASAH1, HSPH1, VSIG4, ANPEP, CD74, ENO1, CD14, TNFAIP3, CLEC5A, IFI27, CLEC10A, TIMP1, COXFA4L3, IFIT3, PLAUR, CD59, RNASE2, LGALS3, APOBEC3A, HP, MT2A, RNASE1, CCL8, BCL2A1, ADM, RPS26, UPP1, PLAC8, ARL4A, HSPE1, AKR1B1, SFTPC, ARLN, EPSTI1, HLA-DMA, ISG15, IFI44L, IFITM3, LDHA, PLIN2, MX1, TYMP, FN1, MIF, TMIGD3, TPSB2, BIRC3, HLA-DRB5, CXCL1, VAMP5, MT1G, GPNMB, HLA-DPA1, MT1E, EEF1A1, CXCL10, DNAJB1, GAPDH, JAML, CCL20, CRIP1, NFKBIA, VCAN, MMP9, CYP27A1, IL1RN, A2M, PKM, HLA-DPB1, MT1F, CXCL3, LY6E, ALOX5AP, HLA-DMB, RSAD2, LAPTM5, SLC16A3, CST3, SOD2, TNFSF10, IFI6, SFTPA2, TNFSF13B, ALDH2, ARL4C, TGFBI, CALR, S100A10, CCL3L3, ABL2, ENG, NAP1L1, ATF5, HLA-DQB1, SPP1, HSP90AA1, LGALS2, HLA-DRA, MT1X, SLC2A3, KLF6, SLC11A1, HSPA6
Column: cir-22-0283_supplementary_tables_suppst1-st16.xlsx-Supplementary_Table_4-Gene
Caption: Supplementary Tables S1-S16  Click here for additional data file

Genes (1045): SULT1B1, DBI, COMMD8, TNNT1, HSPB1, FKBP4, CXCL14, CALM3, HSD17B1, APOE, TM4SF4, CRELD2, ULBP2, MRPL28, GRSF1, APOL1, SRSF6, TPI1, TNNC2, COX7C, RPS24, EML2, SMAGP, MGST2, ANPEP, PABPC1, PKDCC, NR2F2, ANAPC11, ETV7, SF3B5, GAL, EFNA1, CTTNBP2, PKIB, CCDC107, ARHGDIA, MMP1, ATP5PD, OSR2, BLVRA, COL3A1, FADS2, ACSS2, ANXA4, KLF6, FUS, NQO1, POFUT1, DDA1, TCEA3, TCIRG1, NNMT, LLPH, SCML1, EMP2, CHPT1, ARL6IP1, PLIN3, ANKH, SLC38A5, AXDND1, TAX1BP3, AKAP1, DNAJC1, NDUFB4, EID1, TPPP3, PPP1R14C, CFL1, EEF1B2, CHCHD2, CTH, RPLP1, HLA-DRB5, LBR, CDH17, MYDGF, CXCL8, TGFB1, TMEM141, SLC39A7, ABHD3, MAVS, TIMP2, PRKAR2A, CYSTM1, MUC12, NDFIP2, PLOD2, EPDR1, MRFAP1, DCBLD2, IDI1, PPDPF, MVD, BTG3, BAG3, NENF, ATP6V1D, HSPA8, SERPINB5, DEGS1, FAM3A, COL16A1, SELENBP1, SUMO3, CCL20, PHLDA1, MACROH2A1, TRA2B, OAS1, AOAH, GOLM1, LSR, LAPTM4B, GABARAPL1, COL1A2, VIL1, GCAT, NT5E, SELENOW, PHGDH, UPK3A, ITPA, BHLHE40, CTSH, SRP72, CALM1, FASN, NOX1, GUCA2A, ACSL3, RPL11, BST2, GPSM2, SPINT2, SLC35A3, DNAJB4, RPL37A, SGK2, SGK1, LRP10, MUC1, CEBPA, NUDC, CFTR, PHGR1, MORN2, DNAJC12, TINAGL1, FKBP3, ASCL2, CXCL3, MAP1LC3B, UXT, NXPH4, SSR3, HMGA1, TYMS, ARL6IP4, SLC52A3, CCL26, DUSP10, SCARB1, SAT1, CEBPB, RPL5, GPX2, BTG1, OSTC, STIP1, TMEM14B, RHOF, PSMD11, SEC24D, DPEP1, MX1, MLPH, CDX2, CGREF1, HSP90AB1, AMN, SLC16A3, KRT10, S100A6, SARAF, DPP4, L1TD1, CA2, SLC26A3, TMEM263, UFD1, FKBP2, EDN1, IGF2BP2, DMAC1, RPS28, BAMBI, COMMD6, ENO2, NQO2, HOXB6, GSTO1, RPS7, ITGB1, AXIN2, CFD, GBP3, SQLE, CASP4, NDUFA13, RBCK1, ERP29, RPL8, SDCBP, INSIG1, DDIT4, SMPDL3A, SREBF1, LRPAP1, PSMA4, CKS2, CDKN2A, IL1B, KDELR1, SPTAN1, KCNN4, CRYL1, CARHSP1, BLOC1S1, CALU, HMGCS1, CDC42EP2, MRPL23, MT2A, SDHAF3, MED30, SLC44A1, ITM2B, DAD1, CCND1, ANP32E, MEP1A, ANKRD17, GPR160, SOCS3, GTF2A2, GPA33, CAVIN3, PCSK9, COXFA4L2, IHH, YIF1A, RPL12, COL6A1, HSP90B1, HRCT1, COL1A1, INPP1, AP2S1, ATP5PO, SRSF7, EGR3, ISG15, MIB2, MARCKS, SNRPG, EIF1, MRPL54, PIWIL1, RAMP1, GPX8, AK4, PLAAT3, MYO6, MRPL50, CD74, STING1, KRT6A, PDLIM1, SLC50A1, CFLAR, NUTF2, DEPP1, ERO1A, RNASEH2C, OAS3, CXCL2, AP3S1, LRATD1, SON, ANXA5, PLLP, PDCD4, TUBA1C, AGPAT2, BNIP5, LMAN2, EMC6, STAT1, RNF114, DDX5, PRAP1, PSMD4, YIPF3, GSN, PSMD8, CARD16, AQP5, CAPG, SAMD9, CRIPTO, G0S2, RAB20, DYNLT1, WFDC2, SRSF5, EEF1D, EFNA3, ANG, HMGN3, FSCN1, RPS2, CXCL16, SPATS2L, CHMP4B, MUC5B, EIF5AL1, MMP7, FAM3B, PTTG1IP, H2AZ1, MT1M, MYH9, TMEM230, MRPL18, SEMA5A, YBEY, MYL12A, SNX3, H2AJ, FAM114A1, FGGY, OST4, VAMP5, RPS21, CD55, RAB13, ANXA2, IER5, RHOV, EIF4A1, UBC, CLDN2, UBE2L6, EBPL, CHP2, KRT19, CAV2, MCRIP2, PPP2CA, STMP1, CD63, KCNK6, CACYBP, EIF4E, COX7A2, HSP90AA1, CHMP5, EPHB2, TMEM208, ADAR, LRRC26, MPG, MPP1, MTHFD2, BRK1, CTSE, HSD17B12, RPS17, HES1, APP, IGFBP7, LDLR, RPIA, NDUFS5, WARS1, CASP1, SPINK4, RCHY1, RAB32, TXNIP, SRP14, TAGLN, SMAP1, ADD3, LMO7, PDGFRA, PSMB2, PSME2, PSMB4, GPC1, ANXA1, TRIM29, PNISR, ZFP36L1, RNF181, LGALS3BP, XAF1, RGS10, MT1E, ISOC2, WLS, NPDC1, SOCS2, ERLEC1, SEC62, GALNT6, THBS1, TST, G3BP2, MRPS26, RPL13A, AKR1C3, C12orf57, HIF1A, ATP6V1G1, EMP3, ING1, CD59, GPCPD1, PTPN7, C8orf33, SMIM14, CISD2, CDK5RAP3, VKORC1, GPR35, RND1, C4BPB, PDLIM7, IRF2BP2, EGR4, RCAN1, MANF, NDUFA11, PLAAT4, RPL7A, KDELR3, PSMB3, ATP5PF, USP18, PLAGL2, SEC61G, NEK6, DDC, ONECUT3, SEZ6L2, COX17, GLCE, CYP2W1, VEGFA, UBB, BIRC3, RPL4, ATP6V0E1, HMGB2, RPL31, CXXC5, GSKIP, MELTF, RHBDD2, KRTCAP2, ADIRF, PKM, POLR2L, EIF5A, CAMK1D, DNAJB11, GGH, ARSL, SMOC1, PPIB, TGFBI, SRA1, HDHD3, NDUFC1, TMEM134, DDX3X, PLAUR, ZFP36L2, PPP1R1B, TESC, SLC52A2, ARHGAP18, ARF4, PRDX1, OAS2, ICAM1, IGFBP6, MRPL27, RPL7, MGST1, RPL36A, TACSTD2, COPE, CES2, NICOL1, RPL10, SERPINB1, PIH1D1, GAPDH, ENTPD6, CIMAP1B, ZYX, CHMP4C, MRPL51, GPR15LG, ARPC1B, NUPR1, CEBPD, CMIP, CHMP2A, JAG1, ESRRA, CNIH1, NDUFS8, ELF3, REEP5, TRAPPC2L, TMEM167A, SYT13, ACSF3, KCNQ1, NDFIP1, HSBP1, S100A16, MYC, WDR24, ATP10B, DEFA6, FAU, DBN1, SELENOK, PHPT1, ACOT13, H3-3B, SPARC, CMAS, EPB41L4B, ATP1A1, TPM2, CAVIN1, RNF43, TMED2, SAT2, PDIA4, GPRC5C, PLA2G2A, SHFL, PSMA2, SNRPD1, DYNLT3, SURF4, PMAIP1, SEC11C, NUCB2, DEDD2, TXNDC17, HSPA5, DHRS7, TGIF1, FERMT1, LTBP3, PIGZ, CSNK2A1, MRPL55, ABHD12, PSMC3, NAA38, NMB, PLAC8, MFGE8, RPL21, FCGRT, TFF1, TRAPPC1, CDCP1, CCDC85B, ZFP36, ZNF165, ISG20, IL1RN, PLK2, PARP9, PLEKHG6, PSMC1, COPG1, TUBA4A, SFN, TMSB10, KRT7, EGLN3, TIMP1, EIF2A, DST, ITM2C, SOWAHC, ARPC5, CDHR1, CLDN3, ACHE, KLK11, C11orf58, PI3, EREG, RPS12, PON2, ACADVL, IL2RG, HBEGF, ZFAND2A, MCUB, KLF2, PNMA1, CLDN7, P4HB, TENT5A, COTL1, RGS2, COPS9, SOD1, TFRC, CLDN4, EFNA4, PPARG, SLPI, RASL11A, PRXL2A, WSB1, IER3IP1, CDKN2B, MACROD1, GLRX3, LPGAT1, TLE2, CHORDC1, PRAC1, USO1, PPP1R14D, SPP1, REG1A, ACSS1, RPL22L1, NECTIN2, ZMYND8, MPST, ZNF428, ORMDL2, AP2B1, GTF3C6, GJB2, TUBB4B, ZNF511, LGMN, F3, FKBP11, PCK1, SNX5, DAPK2, PLIN2, NR4A1, PSMB7, KIF16B, SERPINB6, MRPL52, LEFTY1, DMBT1, SDF2L1, AVPI1, EMC7, TIMP3, ACAA2, SHMT2, IFI6, KGD4, KLK6, RFLNA, KIF5B, SLC40A1, SEC31A, FCER1G, DNAJC15, PPP1R16A, GULP1, TUBA1B, OVOL1, GSDMD, EPS8L3, FABP1, RETREG1, NOP10, CD109, HMGCS2, PSMC6, BSG, ERH, LY6E, SUPT4H1, CSNK1A1, REG4, BUB3, GSTP1, IL32, SRRM1, SPCS3, TSPAN6, PPIC, TAGLN2, TRIM7, DHRS3, ADISSP, MSMO1, AUP1, CSRP2, RNASE1, RNF213, PDZK1IP1, CLU, HSPA6, NIPAL1, RAP2B, UBE2D3, DYNLL1, CD44, CCPG1, MYL6, CARS2, SRSF2, FSTL3, RER1, JUNB, SLBP, CAMK2N1, SAA1, ASAH1, NDUFV2, GNG5, VAMP8, TAF7, AHCY, TMEM205, IFI35, SLC39A5, HES2, HNRNPA0, CD320, RELB, UBE2B, GCC2, HSD11B2, PFDN5, ATP6V0B, AGR3, MID1IP1, GADD45B, TMEM258, XRCC5, TUBB2A, CYBA, LYZ, SMIM26, PARP14, HNRNPC, TYMP, EZR, VIM, SELENOM, LAP3, HNRNPA2B1, NRN1, MUC5AC, RPS20, SNORC, RPL15, GFUS, VAPA, IMPDH1, IFITM1, TCN1, MUC6, RPL14, ACSL5, SESN1, PYGB, SLC26A2, AREG, CHMP1B, LCN2, QSOX1, NDUFA12, SATB2, PSMB6, PDHA1, EDF1, REG3A, RPL30, SEC22B, ACAT2, RPSA, TOB1, PSMB9, S100A13, MYL12B, CCN1, IGFL2, PSMB1, FLNB, CHKA, GADD45GIP1, SAPCD2, PTOV1, VSNL1, IFI16, RBM8A, GDF15, NUDT4, AKR1B10, RPS4X, CAPS, DUSP4, HLA-DRA, RPL22, RPL13, COX6A1, TSC22D1, TRIB3, SKP1, VAMP2, PALLD, ROCK2, AKAP12, LGALS1, SLC25A6, SOX9, POMP, PSMA3, HINT2, HNRNPDL, LMAN1, NDUFS4, SLC25A5, HMGN1, CALB1, TMED9, AGR2, RPL29, PRR15, TDP2, SLIRP, PFN1, ASS1, SEC61B, IFI44, IGBP1, EBP, BACE2, SEC13, S100A14, RBM25, DEF8, UBE2L3, UPP1, LAMB3, ID1, CRLS1, RPS8, PARP1, VAPB, RPL39, RPS27L, RPS6, IFITM3, CKAP4, AIFM3, RBP4, RALY, QPRT, RNF145, LGALS3, PLCB4, LEPROTL1, RPN1, CCDC167, ATP2B1, URAD, PDIA3, ANKRD9, RARRES1, MRPL41, C6orf132, H1-0, ID2, DRAP1, MYB, BLVRB, AQP3, CTSB, RABAC1, ASRGL1, PMP22, THEM6, CD24, EGFL7, OCIAD2, SH3BGRL3, MGAT1, SPCS2, IMPDH2, NAPRT, RSRC2, RPL36AL, GJB1, CD47, AK1, LLGL2, IRF1, REG1B, CCL4, CDA, NMI, RPLP0, APIP, CDK2AP2, PTGS2, ARID3A, PSMC5, COXFA4, TSPAN13, TMED10, LPIN1, TBCA, KCNK1, CXCL11, PTPRO, SDR16C5, DARS1, SCD, SP100, RPL26L1, PLSCR1, NBDY, PTTG1, SERPINH1, RPL32, SDCBP2, CEMIP, PGAM1, RPS3, KRT17, IFI27, MSLN, MDK, FXYD3, BZW1, LRP1, HNMT, SORL1, TMBIM6, TFF2, GBP1, MT1X, CANT1, SUMO2, TMEM147, BLOC1S2, TOMM20, TXNL1, STMN1, KLK10, HBA2, CCT8, CALR, S100A11, CPE, PAICS, EIF3E, TRIP6, GCNT3, CHPF, PLPP2, ETFB, TOP1MT, S100A4, ATP1B1, ZNF703, MIEN1, TRAPPC4, RPS29, SLC35B1, CKB, DNAJA1, NKD1, TIMM17A, ALG13, NDUFB10, CIB1, ANO9, DAB2, CREB3L1, TYROBP, BTG2, PROSER1, HNF4A, DAP, AURKAIP1, NUCB1, GABARAPL2, SERTAD1, TSTD1, MOGAT3, SVIP, SRP19, B3GNT7, MGMT, EPSTI1, ARHGDIG, ATOX1, LRRC59, RAB4A, CCT3, SRGN, EPHA2, ECM1, BEX3, CLTB, DERL2, UBL5, HPGD, TKT, SFXN1, NDUFA2, RPS4Y1, TMEM50B
Column: cir-22-0283_supplementary_tables_suppst1-st16.xlsx-Supplementary_Table_5-ID
Caption: Supplementary Tables S1-S16  Click here for additional data file

Genes (1065): ECM1, REG1A, CNIH1, ACADVL, PDHA1, ABHD12, ID2, SDCBP2, WLS, TMSB10, NICOL1, SERPINB6, ZMYND8, ASAH1, TRIM29, LRP1, PSMC5, RNASE1, MSMO1, BTG1, PGAM1, CES2, UXT, TOP1MT, CSNK2A1, MRPS26, PROSER1, SMPDL3A, RABAC1, HLA-E, SCD, PTP4A3, SERPINH1, CARD16, SERPINB1, PPIB, KRT10, CLTB, XRCC5, KGD4, SDF2L1, DYNLT3, ZNF511, RPS7, VEGFA, MRPL54, COL16A1, KCNQ1, PPP1R14C, TIMP1, MED30, MYDGF, YWHAE, RPL5, ADI1, FKBP11, PLLP, TMEM258, RNASEH2C, DEF8, ACOT13, RPL15, PSMC3, UBD, RPL30, SF3B5, EMP2, MDK, GRSF1, ANPEP, SHFL, EIF1, CCL4, NMI, MAVS, EPS8L3, RASL11A, SOX9, HES2, HRCT1, TXNIP, ARHGAP18, IRF1, IFITM1, ANXA5, TINAGL1, HMGCS1, TUBA4A, TIMM17A, OSR2, IL32, GFUS, SOCS3, TAGLN2, CFLAR, CCDC167, HLA-DRB1, IL2RG, RHOF, SVIP, RNF114, TGFB1, TESC, JUNB, HSPA8, CDC42EP2, CCL4L2, NDUFA12, RNF213, SAT1, PSMC1, ATP1B1, DYNLL1, HMGN1, ATP6V1G1, ARPC5, AMN, CLU, RPL7A, ROCK2, PSMD8, TMEM50B, SULT1B1, CLDN7, GJB1, PON2, SOD1, AHCY, TIMP2, LRPAP1, GBP3, DHRS7, RPL11, CRYL1, SPINK4, C11orf58, RPS29, SLC50A1, AK4, GTF3C6, SRSF5, SLBP, COL1A1, PI3, FAU, IFI27, CDX2, MACROH2A1, APOL1, CCDC107, IGFBP7, RPS6, GTF2A2, NT5E, CASP1, RPLP1, MYH9, CXCL16, SAPCD2, TMEM147, SLC26A3, DDC, GPCPD1, SLC35A3, SOWAHC, SMAGP, CALM3, EGR3, FSTL3, MT1M, PHGR1, TAGLN, SURF4, EREG, SARAF, SUMO2, EFNA1, BST2, PSMA3, INSIG1, CKB, MRPL52, PPDPF, SDCBP, TUBB, SEC22B, ISG15, H2AJ, DDX5, CGREF1, F3, USP18, PPP1R14D, FLNB, SEC24D, IFITM3, RND1, SLC25A5, KLF6, CD44, HSP90AB1, MGST2, KLF2, TMEM208, PLEKHG6, LRATD1, AKR1C3, MYO6, TUBB4B, BTG3, SON, LGALS3BP, DAPK2, MPG, SNX3, GABARAPL1, UPK3A, MYB, EPHA2, MACROD1, HNRNPDL, AKAP1, ERH, FSCN1, RPS18, EBP, HSPA5, RGS2, DPP4, PDIA4, RPLP0, COX17, ACSL3, ACSF3, PMAIP1, NOX1, BZW1, ETFB, HSP90B1, PYGB, OCIAD2, LTBP3, SRP14, GPX8, ETV7, MEP1A, RPS4Y1, EIF2A, SLC38A5, HLA-DRB5, TMED10, ATP10B, CRELD2, CKS2, TMEM263, MT1X, PLCB4, PLK2, LLGL2, FGGY, GULP1, SEC61B, NDUFS4, RPL36AL, PSMB6, FCGRT, LENG8, S100A4, CCT3, AURKAIP1, ARL6IP1, LGALS3, PALLD, CDK5RAP3, CHMP2A, TBCA, BAG3, ZNF703, GUCA2A, CALU, HMGCS2, TUBA1C, TSC22D1, COL3A1, TCEA3, UBE2L6, RPIA, NDUFA11, GPSM2, NOP10, GPA33, BLVRB, NMB, TM4SF4, TRIB3, SEC31A, RPSA, CHMP5, MRFAP1, CCN1, MRPL27, PSMB2, NRN1, MT-ND4L, L1TD1, NIPAL1, SHMT2, XAF1, AQP3, IHH, H2AZ1, COX7A2, SELENBP1, SLC40A1, CALB1, MUC6, LAPTM4B, DUSP4, UBE2D3, HDHD3, TMEM141, BLOC1S2, KLK11, CSRP2, RNF181, G0S2, LEPROTL1, HIF1A, PDLIM7, CDCP1, IMPDH2, DEFA6, FAM3B, DAB2, SH3BGRL3, KDELR1, NDUFS8, PLAC8, ANP32E, PSMA4, SAT2, HINT2, NAPRT, MLPH, EEF1B2, SNRPG, ANXA2, SGK2, MARCKS, B2M, PIWIL1, SRGN, LPGAT1, AKAP12, CDHR1, NR2F2, QPRT, EML2, COPG1, SMOC1, CTTNBP2, CYBA, FERMT1, SNX5, DAD1, AKR1B10, CALM1, HNRNPC, RPS2, RPL8, HLA-C, CD74, NDUFA2, AREG, CXCL14, ATP2B1, EGFL7, REEP5, IFI35, PLA2G2A, TGFBI, DRAP1, PLIN2, LMO7, TYROBP, PLAAT3, COXFA4L2, CHMP4B, FKBP3, NUDT4, AIFM3, RPN1, TRIM7, NDUFB10, LPIN1, PPP1R1B, TCIRG1, ADD3, DST, CFL1, VIM, BIRC3, GLCE, CDK2AP2, NUPR1, VAMP5, SLPI, C12orf57, SESN1, GSN, BNIP5, GPR35, HSP90AA1, MYL12B, SREBF1, JAG1, SSR3, DEDD2, ESRRA, EGLN3, HSD11B2, HMGN3, ERLEC1, MUC1, CYP2W1, ACSS1, ERO1A, HBA2, TMEM205, AGR3, PRR15, STAT1, MMP7, NQO1, RPL39, ZFP36L2, REG1B, SPP1, MT-ND5, TSPAN6, SLC39A7, RPL37A, KCNK1, FKBP4, GADD45B, FAM3A, HBEGF, PFDN5, ID1, ACSS2, HSD17B1, TFRC, SUPT4H1, BSG, TAP1, CHORDC1, QSOX1, EID1, KLK10, STIP1, IRF2BP2, ATP6V0E1, PSMD4, IFI27L2, PSME2, APIP, RPL31, TMED2, KCNN4, OAS1, SPATS2L, SLC44A1, ACHE, HNMT, SEC11C, SLC52A3, TAX1BP3, USO1, DERL2, CIB1, CMIP, MUC4, ONECUT3, ATOX1, EIF5AL1, WSB1, SRRM1, SRSF6, RPL22, COX7C, DYNLT1, CHPT1, YIPF3, RHOV, DNAJA1, REG4, TCN1, PLAUR, ICAM1, SERTAD1, GCNT3, SLC35B1, EPHB2, SOD2, PARP9, SRSF7, ARHGDIA, CTH, FASN, BUB3, MGST1, MRPL18, ID3, RCAN1, EPDR1, TSTD1, DNAJC15, CFD, HSBP1, RPL4, MUC5B, GALNT6, OSTC, CFTR, GSTO1, SLC25A6, MRPL51, G3BP2, SRA1, ANKH, ENO2, KDELR3, CAPG, AGPAT2, TUBA1B, KRTCAP2, PDCD4, FADS2, HLA-DPA1, CD47, LRP10, PRAP1, CARHSP1, ZFAND2A, TRAPPC4, SUMO3, GADD45GIP1, AVPI1, ANAPC11, SLIRP, DCBLD2, ARHGDIG, NDUFB4, AP2S1, AQP5, RAB13, TNNT1, NPDC1, ITGB1, PCSK9, HLA-DMA, ISOC2, COL1A2, IGF2BP2, COMMD8, OVOL1, RPL10, HLA-A, CCPG1, CHP2, FXYD3, ELF3, EPB41L4B, MRPL50, EGR4, GAPDH, CIMAP1B, SCARB1, CDH17, NENF, B3GNT7, ARSL, PRDX1, SLC39A5, RPS3, PMP22, PPP1R16A, ERP29, SP100, CISD2, CHKA, RALY, ASS1, HSPA6, HSD17B12, IGBP1, COL6A1, PSMC4, SLC52A2, DARS1, NDUFA6, CCND1, ADIRF, SOCS2, LGMN, CA2, ARL6IP4, TPM2, SORL1, PDZK1IP1, TST, ZFP36L1, ZYX, CD63, CEMIP, YBEY, SMDT1, DHRS3, RELB, CAV2, SLC26A2, TFPT, RPS20, HOXB6, GNG5, CANT1, RPS4X, ADISSP, PDIA3, CEBPD, WARS1, FUS, TUBB2A, MSLN, DUSP10, SERPINA1, DBN1, PRXL2A, TMBIM6, CEBPA, MID1IP1, COXFA4, YIF1A, KIF16B, MTHFD2, EPSTI1, TYMP, PSMC6, CAMK1D, TPPP3, DNAJC1, TRIM31, DAP, PSMD11, RAB4A, NR4A1, RSRC2, CDA, RBP4, SEC61G, RARRES1, GLRX3, DDA1, TYMS, ABHD3, NDUFS5, PTPN7, AXIN2, RCHY1, RPL26L1, TLE2, CASP4, MIEN1, CALR, TMEM14B, EIF4E, MVD, GPR160, KRT17, RPL13, AUP1, IFI44, ITM2B, FAM114A1, SPCS3, CREB3L1, NDFIP2, FBL, REG3A, GPC1, ISG20, AGR2, PARP1, DDX3X, H1-0, DMBT1, RPS8, RPL36A, CXCL8, CD55, SATB2, PHPT1, VAMP2, ATP6V1D, SPARC, PPIC, IER3, HSPB1, ORMDL2, PSMA2, HLA-DRA, RBCK1, EDF1, GOLM1, SEC13, TFF2, SAA1, C4BPB, CXCL2, COX6A1, ITPA, ARF4, MIB2, HLA-DQB1, HSPA1B, CD59, CXXC5, IER5, CLDN4, CCL26, LLPH, MYL6, PTPRO, RPL13A, IL1B, HLA-DPB1, PRKAR2A, RHBDD2, POMP, PPARG, MORN2, RPL14, PSMB3, URAD, BRK1, CARS2, RBM8A, VAPA, S100A13, PKDCC, CPE, CD24, PLOD2, PLPP2, CCL20, RGS10, PSMB8, ULBP2, RPS12, KIF5B, THBS1, PABPC1, LRRC59, SEMA5A, COPE, GGH, SAMD9, CLDN3, TRAPPC1, PIH1D1, RPS17, PIGZ, TGIF1, RPL29, STMN1, TMED9, PSMB9, SPTAN1, CTSH, ZFP36, GAL, TRIP6, ANXA4, DPEP1, VIL1, MRPL28, S100A16, SEZ6L2, TDP2, PNMA1, MPST, ANO9, CCT8, NXPH4, LAMB3, ACSL5, AXDND1, TKT, CRLS1, RPL32, FABP1, LRRC26, SDR16C5, KRT19, HNRNPA0, KCNK6, NUCB1, C8orf33, PHLDA1, TAPBP, APOE, HNRNPA2B1, SMIM14, GPR15LG, TPBG, IDI1, SDHAF3, SRSF2, PTOV1, PNISR, NUTF2, MAP1LC3B, CHCHD2, GPRC5C, RPL7, KRT7, IER3IP1, RPS28, CHMP1B, CLDN2, CXCL11, PSMB1, AOAH, NQO2, BHLHE40, IRF7, SKP1, VAPB, PKM, ADAR, TRA2B, RAP2B, EEF1D, LGALS1, EZR, PLSCR1, RPL21, CMAS, HNF4A, EFNA4, CHPF, EIF4A1, RER1, MT1E, GSKIP, ANKRD17, MRPL41, NNMT, PSMB4, DNAJC12, RNF145, UBB, OAS2, DEGS1, LEFTY1, TSPAN13, IGFBP6, ARPC1B, MT-CO3, PKIB, CDKN2B, EMC6, POLR2L, FCGBP, EMC7, RNF43, NDFIP1, ACAT2, KLK6, UPP1, LDLR, LSR, IFI6, RPL22L1, HMGB2, MRPL55, RPS24, ITM2C, OST4, RBM25, NBL1, MANF, RPS27L, SMAP1, COTL1, APP, DNAJB4, CD109, PLIN3, CCL3L3, S100A14, TMEM230, MYL12A, SLC16A3, PTGS2, SQLE, MGAT1, ASRGL1, ENTPD6, GBP1, HPGD, TOB1, VAMP8, MT2A, TMEM134, ING1, AP2B1, GCAT, MPP1, EDN1, TRAPPC2L, FKBP2, CTSE, TFF1, BACE2, MX1, CACYBP, ANXA1, IGFL2, PDGFRA, PLAAT4, ANKRD9, GJB2, KRT6A, TXNL1, EMP3, MYC, INPP1, DBI, HES1, AK1, CSNK1A1, EIF5A, CRIPTO, C6orf132, TNNC2, GPX2, SFN, MMP1, RAB20, GCC2, NDUFV2, GDF15, RPL12, PAICS, SFXN1, TMEM167A, NKD1, ACAA2, UBL5, OAS3, IFI16, LCN2, TPI1, TAF7, FCER1G, SCML1, CAPS, MUC5AC, S100A11, HLA-B, THEM6, BAMBI, AP3S1, DDIT4, GABARAPL2, PCK1, DNAJB11, IMPDH1, ZNF165, NUCB2, SRP19, CDKN2A, ATP6V0B, PDLIM1, ATP1A1, NAA38, PTTG1IP, LAP3, BLVRA, NEK6, UBC, SPINT2, SNRPD1, PHGDH, H3-3B, RAMP1, TIMP3, CCL3, MFGE8, HMGA1, LMAN2, RPS21, PARP14, ALG13, MGMT, TOMM20, MUC12, CEBPB, ZNF428, EIF3E, CYSTM1, PLAGL2, VKORC1, IL1RN, SEC62, ARID3A, LYZ, NDUFC1, COMMD6, CHMP4C, GSDMD, RAB32, SRP72, SYT13, BRD2, TACSTD2, WDR24, EFNA3, STING1, POFUT1, CXCL3, UBE2B, PPP2CA, BLOC1S1, PTTG1, VSNL1, WFDC2, EBPL, LBR, SERPINB5, PRAC1, SGK1, TXNDC17, CAMK2N1, ANG, SPCS2, S100A6, MOGAT3, PFN1, CD320, NUDC, UBE2L3, CCDC85B, NDUFA13, LMAN1, CTSB, GSTP1, ASCL2, PSMB7, P4HB, BTG2, LY6E, CKAP4, HLA-F
Column: cir-22-0283_supplementary_tables_suppst1-st16.xlsx-Supplementary_Table_5-Gene
Caption: Supplementary Tables S1-S16  Click here for additional data file

Genes (16): EGFL7, ELF3, ENG, BGN, MRPL23, SOX18, CRIP2, FABP1, COL3A1, COL1A2, SELP, THBS2, GPX2, COL1A1, EVA1B, MADCAM1
Column: cir-22-0283_supplementary_tables_suppst1-st16.xlsx-Supplementary_Table_6-ID
Caption: Supplementary Tables S1-S16  Click here for additional data file

Genes (16): SOX18, COL1A2, FABP1, ENG, SELP, COL3A1, GPX2, BGN, THBS2, ELF3, EVA1B, COL1A1, EGFL7, CRIP2, DEFA5, MADCAM1
Column: cir-22-0283_supplementary_tables_suppst1-st16.xlsx-Supplementary_Table_6-Gene
Caption: Supplementary Tables S1-S16  Click here for additional data file

Genes (37): FCGR2B, TMEM176A, VIM, MT1X, ARID5B, SAT1, CLEC5A, MRPL23, CD163, S100A6, SLC11A1, CLDN4, AGR2, MT2A, SPP1, THBD, LGALS2, CCL2, FOSB, SLC16A10, REG4, SDC2, RPL41, LYZ, EGR1, TFF1, FABP1, TMSB10, FCGR3A, LAPTM5, PELI1, HES4, SPINK4, RCAN1, LGALS3, IFI6, CKB
Column: cir-22-0283_supplementary_tables_suppst1-st16.xlsx-Supplementary_Table_7-ID
Caption: Supplementary Tables S1-S16  Click here for additional data file

Paper: PMC10236149 (part 2 of 5)
